Paper: PMC9122264 (part 5 of 7)
Gene lists read by software from the paper's tables and supplementary files (Rummagene). Names were converted to human gene symbols, whatever the organism studied; row order is not kept.

Column: mmc3.xlsx-Plasma_cells-Gene_ID
Caption: we analyzed 109,584 cells, resolving 13 general cell types (Figures 2A, 2B, and S2A–S2G; **Table S2**)  Table S2. Canonical cell type enrichment gene list: 13 cell type clusters, related to Figure 2
Genes (1272): FN1, FCGR1A, MX2, SHOC2, CTSH, CCT4, HERPUD1, OAS2, KRR1, LIMS1, RAP1B, SAMSN1, MAT2A, ARHGEF6, CCDC59, RPL38, ACTB, PRDX1, CCL5, PDIA6, CREB3L2, CAP1, CLK1, SZRD1, KLF10, IFI27, SORL1, NDFIP1, CD9, TOB2, ACTG1, MAP4, MPEG1, SGK1, TMEM176B, TERF2IP, PAK2, TIPARP, SUN2, PTEN, DDX24, SDCBP, LIMD2, LAPTM5, YWHAQ, SAP18, ST3GAL1, TMBIM4, TUBA1A, PFKFB3, CAMK4, CAPZA2, SNX3, CARD16, IGLL1, PCBP2, CRIP1, SOD1, TASOR, ADD3, GPR183, BCL3, IRF7, TMEM59, MYL6, CNBP, RPLP2, PTGER4, STMN1, CNOT7, TUBA1B, EFHD2, CXCL16, RBM3, PGK1, RIPOR2, FTH1, SMARCE1, YWHAB, FOS, CMTM6, GNB1, TYMP, IL2RG, HDLBP, RALGPS2, PCM1, CD86, MAP3K2, LEPROTL1, RAD21, EEF1A1, CPD, PPP1R15A, AKIRIN1, BNIP3L, KLF3, CXCL10, CD3E, APOL6, EIF3H, SKAP2, SEC24A, GIMAP8, CSNK1A1, CCNL1, PCBP1, RILPL2, LCP2, NUPR1, TMSB4X, BCL2L11, PSTPIP1, ELF1, UHMK1, LRRFIP1, NAAA, IL2RB, UBL3, RPL5, SNRPD1, SENP6, CAPG, SDF4, HP1BP3, RGS2, ALDH9A1, UBTF, RPL37, ATP6AP2, SUZ12, FGFR1OP2, TNFAIP3, LAMTOR4, ZFR, WIPF1, CTSA, VPS13C, CERT1, SAMD9L, PRPF38B, TSPO, EID1, LTA4H, TMEM154, RASSF1, PRDX4, MX1, MS4A1, AP3B1, MYCBP2, EVL, ARL6IP1, GCC2, ARPC4, CD28, RBL2, NOP10, CLPTM1L, SLA, PAG1, NAP1L1, SCARB2, SF3B5, GRB2, HCLS1, LACTB, ISY1, PLBD1, CTSZ, SEC31A, SPCS2, TLN1, PPP2CA, GIMAP4, CTSL, CD164, KIF5B, SNX10, PRKACB, CD68, PPP4R3B, MAP1LC3B, RPS21, FGR, PSMB10, C5AR1, YWHAH, MSL2, CAPZA1, SCAMP2, SLFN5, OSM, CD36, ABLIM1, MBP, EAF2, NRAS, MIER1, TNIP2, EVI2A, SSR3, ACAP2, VMO1, DBI, TGOLN2, BNIP2, TGFBR2, RBPJ, PARP8, JCHAIN, ATP6V0C, SRSF11, ADAR, DENND2D, WSB1, PCNA, HERC1, TNFRSF14, AP2M1, TPD52, FCMR, PRNP, DOCK11, CRELD2, RPL19, PRP4K, CD74, SYTL2, RCSD1, PRKDC, OCIAD1, HSP90AA1, LGMN, RBM8A, ITM2C, G0S2, RPL6, STOM, ICAM1, CREBRF, ITGAM, CHD4, OSTF1, ETV3, HDAC1, JUN, PPP4R3A, NKG7, ST13, ARHGDIB, LYN, DDX21, GIMAP6, KLF4, CELF2, MARCKS, ARPC5, DYNLRB1, CSDE1, TNRC6B, DNAJB14, ARHGAP18, IGSF6, PA2G4, CD52, KMT2A, KAT6A, BAZ1B, EWSR1, CUL1, VIM, RHOA, CCDC82, PHF11, HCK, CLTA, LRPPRC, FKBP5, RC3H1, FNBP1, DDX60L, ATF6, GPCPD1, TRAM1, RAPGEF6, XPO1, TMOD3, PTTG1IP, CDC42, PFN1, PGD, SLC25A6, RPL22, KLC1, EIF3G, CD27, GADD45B, SMARCA5, YBX1, FDX1, ZNF267, SKIL, CD63, LAT, RPL10, FABP5, GSPT1, HNRNPC, CPA3, ZNF800, ENO1, NUP50, KARS1, USP47, CCT2, DEK, RALB, CD48, YWHAZ, SH3BGRL3, SYPL1, G3BP2, STX7, ASAH1, ATP2B1, NSD3, PHIP, EPS15, SYTL3, RASGRP1, ITK, THUMPD1, FBL, CD58, RGCC, XRN2, CAST, ARL2BP, DDX3X, DUSP1, HNRNPH3, ZC3H11A, STK4, SERPINA1, MED1, ZC3H7A, ARHGEF1, CAB39, FUCA1, MICU2, KCTD12, MAPRE1, HK1, IFIH1, RPS28, RTN4, MAT2B, SERINC1, TAP1, ARL4C, MYH9, EZR, RPS29, NUCLEOLIN, ATF3, PARP14, BLOC1S2, NRDC, CD46, LCP1, PSMC5, VEZF1, RBBP6, CALM3, ARHGAP30, PPIB, CTSD, CAPZB, RASSF5, IVNS1ABP, FUS, SATB1, SCAF11, RBM39, STRAP, LSP1, SRPRB, RBM22, PDE4D, CD247, LITAF, BHLHE40, SPPL2A, PTP4A1, AIM2, CAT, FURIN, YWHAG, THOC2, SAT1, SH3GLB1, FLII, PTBP3, ARL6IP5, ARHGAP15, DUT, YTHDF3, PSMA5, DENND1B, PTMA, RAB14, TPP1, ITGB1, HECA, HEXIM1, HSBP1, LYZ, GLUL, BUB3, BTLA, ZNF331, TP53INP1, MEF2A, GSDMD, M6PR, HBB, PSMB1, RNASET2, DDX6, ETS1, DAPP1, DAZAP2, OXSR1, IQGAP2, HCST, ALDH2, TLR4, ATP6V1B2, WTAP, CXCR4, OTUD4, SPATA13, ARF6, PRSS57, EIF4B, RORA, G3BP1, IGF1, CTSS, PPT1, LARP7, NR4A2, ZNFX1, NSD1, TNFSF10, RPL30, HNRNPUL1, TOP2B, TIMP1, PEBP1, FCGR2B, RASSF2, MATR3, ATP6V0B, ACTR3, CNST, GNA13, CD82, MFNG, DOCK10, PRR13, RBM17, WASF2, VCPIP1, GLIPR1, BPTF, MANEA, LPIN1, MAN2B1, WAS, ATG12, PRKX, CDC42SE1, ST8SIA4, TFRC, RPL37A, SLC25A5, PDCD6IP, FXYD5, RABGAP1L, EIF3E, PAIP1, KMT2C, RPL36AL, CD53, SDC1, CCT6A, SRRM2, ANXA4, CTSC, PIK3CD, RBM27, GPR65, ITGAL, ACIN1, ABRACL, S100A6, NMI, ZNF148, RAB8B, STAT3, WASHC2C, GNB2, AKAP13, SEL1L, GNS, ICOS, RBM25, EMP3, B4GALT1, PICALM, FOSL2, NPM1, IL6ST, JMJD1C, ARRB2, GSTP1, CD6, RNF13, LRRC8C, ATP6V1G1, OPTN, COMMD6, WAC, SLC39A4, NR4A1, PKM, XBP1, SS18L2, RPL31, FOXP1, APOBEC3C, ABI1, CTSB, UBE2D3, SARAF, DOCK8, USP9X, ARL5B, ANTXR2, ITM2B, CNOT6L, MARK2, XRN1, SERPINB1, GADD45A, ATG3, GDI2, ILF3, BATF, RABAC1, RPL23, EED, SH2D1A, THRAP3, PTPN2, PTGES3, UBE2B, C1QB, HSPA9, ETF1, PMAIP1, C1QA, TNFRSF17, IL1B, SLC25A3, FRMD4B, RESF1, TIA1, LNPEP, CALCOCO2, UCP2, TXNDC5, NAMPT, PIK3AP1, XRCC6, CDC37, HNRNPM, LSM14A, RNASE6, DDX46, CD151, HSPA8, SLTM, CADM1, ATP6V1F, SH3KBP1, TRIM38, NPC2, PPIG, TP53BP2, BIRC2, RALA, CD37, TNIP1, CD47, ZEB2, JAK1, TRAM2, SYNCRIP, TPI1, SWAP70, HNRNPDL, ATOX1, UBE2L6, SLC2A3, SLU7, APPL1, LBR, ARPC3, APOC1, ELK4, S100A11, EGLN3, SYNGR2, CIB1, TPM3, DDX39A, ITGAX, LY6E, CD8A, FAM3C, UBB, CHD3, PAFAH1B1, SH3BGRL, NUDT4, GABARAP, GLIPR2, GMFG, FTL, EIF1, SRP14, IRF1, PNRC2, IL7R, MRFAP1, IQGAP1, ATP1B3, CHCHD2, GPSM3, IFITM1, PRKCB, IL10RB, LAP3, GPRIN3, PNRC1, IPO7, HMGB1, RNF149, NUB1, NIPBL, FCGRT, TBC1D10C, IER3, U2AF1, NOP58, RPS3A, GLTP, CALM2, PDCD10, COXFA4, AFTPH, HNRNPU, ANKRD44, FAM13B, SKAP1, HNRNPA0, ERO1A, ARF1, NAP1L4, SLC16A6, PYCARD, PSAP, TRA2A, TAB2, PRKCH, MORF4L1, PPP3CA, CALM1, ZBTB1, CD3G, SSR4, ITM2A, RNASEK, IL4R, SMC5, DDIT4, EFR3A, NFE2L2, JOSD1, USP34, TRA2B, KLRD1, VAMP8, RPS23, TBC1D9, ATP5PD, LMNA, PPP1CB, HNRNPF, ARHGDIA, SRI, HSD17B11, MT-ATP6, SEC61G, HIF1A, REST, DSTN, FOSB, CNN2, SEC61A1, SF3B6, FYB1, BCL11B, CDC50A, GYPC, CST7, CHD2, ORMDL3, NABP1, TUBB, DRAM1, CLIC1, KMT2E, CSRNP1, ZC3H13, KDM2A, RAC2, GALNT1, DYNLL2, HSPA4, UVRAG, TNFSF13, TGFB1, SYNE1, DOCK2, PLAC8, SCML4, USP15, REL, PDIA4, TUBB4B, PLEK, STAT1, ARID4B, MICOS10, CNPY2, FLNA, RAB10, FRG1, RPL14, TSC22D3, MTHFD2, NEK7, ATP2B4, BCL2A1, MACF1, PSMA7, GPR171, RAB5C, GPX4, ANXA5, CST3, CSTB, MOB1A, TAX1BP1, RAC1, SRRM1, RPA3, SRSF10, CDC42SE2, SMC6, CD160, PSMA4, MT-CO2, SRGN, RPL9, ADAM10, LTB, ADGRE5, IER2, SERF2, HSPA5, ZMYND11, ZDHHC20, SRSF5, CDC5L, SNX2, FAM120A, PABPC1, RNF145, SMCHD1, USP1, PSIP1, SAMHD1, ECHDC1, IKZF1, RPL11, CORO1A, NFKBIZ, CEP170, TOPORS, ATP6V1E1, CPVL, C1QC, RPS6KA3, PIP4K2A, CCNI, RPN2, SLC38A5, EIF4G2, EMILIN2, FCER1G, EPSTI1, RASL11A, RPS15A, LGALS3, SOS1, TAGLN2, CYRIB, ITGB2, APOL2, NSA2, CHURC1, RAB35, SMAP1, S1PR1, HMGB2, CFL1, AMD1, VAPA, RPL28, DDX5, GRN, BBX, DOK2, MBNL1, SETX, TDG, TAF7, MBNL3, PLAAT4, CEP350, SH2D2A, RPL3, UBA5, ALOX5AP, RAB27A, AREG, SUB1, ARHGEF3, RPL7, HUWE1, CAMLG, CCT3, SRSF3, PHF3, CD84, IGLL5, NIN, RHOF, RPS25, PEA15, ABCF1, JUNB, PLEKHB2, PJA2, CYTH1, PRKAR1A, EFCAB14, NFKBIA, CD44, ATF7IP, N4BP1, QKI, SP110, TANK, LST1, PSMB9, RPL32, USP8, NBN, PIM2, DNASE2, BID, EGR1, PECAM1, PTPRC, JUND, SP100, NPTN, DHX36, ANXA2, LYST, HOOK3, ETNK1, CYLD, CLIP1, MFSD1, SNAP23, FOXN2, CCSER2, CHORDC1, ARF5, DNAJA1, MS4A7, SEMA4D, PLXNC1, MED13, PPP1CA, PIK3R1, AHR, PCF11, EP300, TKT, AIF1, HNRNPR, SLC6A6, NR3C1, LIPA, IDO1, SMAD7, CYFIP2, WARS1, OSBPL8, TNFAIP8, ZFP36L2, SET, TMSB10, RSRC2, WBP11, KLRB1, GIMAP7, TMED3, SF1, WNK1, BCLAF1, KHDRBS1, DHRS7, BRD2, TCEA1, ANP32E, CEBPZ, TOB1, MANF, IFI6, SNRNP200, RARRES1, LMAN1, APOE, ZFP36L1, CPM, ISCA1, RPL35A, SERPINB9, BIN2, TBL1XR1, HNRNPK, PTPN11, CBX3, NAA50, ID2, SNX1, CLTC, RSF1, ADAMDEC1, VDAC2, EVI2B, TNFSF13B, CD3D, SPCS1, BRI3, RPS27A, NR1D2, ACSL4, DIAPH1, HOPX, TAOK3, DTX3L, LSM4, NACA, NEDD9, ZBTB21, SNRK, IGF2R, PTPN1, TYROBP, CREM, RYBP, PRRC2C, ERLEC1, EHD1, ZC3HAV1, LBH, SDF2L1, OST4, CACYBP, SOD2, SETD2, GAPDH, TACC1, YTHDC1, CD69, SEC11C, RSL24D1, SFPQ, RBMX, CNDP2, COTL1, RGL2, CLEC12A, LAMP1, TXNDC11, POMP, EPC1, ANXA1, MGST3, BLOC1S1, MAPRE2, CD4, DEGS1, SSB, MAPK6, FKBP11, CCT5, KIF2A, DERL3, SNW1, METAP2, ALDH1A1, CSF1R, GPX1, PNPLA8, STK38, ANP32A, HEXB, PRPF40A, GZMH, PDCD4, AHNAK, SERBP1, RUNX3, NOP53, SNX6, SPOCK2, TAF15, CNIH4, CTDSPL2, IFNGR1, YY1, PLXDC2, DNAJB6, FAR1, STK17B, KDELR2, CCND3, OLR1, DNTTIP2, DHX9, SMARCC1, STK17A, TUT7, STX11, SHISA5, RAN, RBMS1, NUFIP2, SYVN1, ELOVL5, RBX1, STAG2, TALDO1, GSAP, TMEM43, SDC2, SRSF6, GNG10, TNFRSF1B, IFI27L2, FNDC3B, TRAF1, NINJ1, FNIP1, PLEKHA2, TRIM22, EML4, BLVRA, VPS4B, RNH1, RAP1A, CFD, GNG2, SUPT16H, SPCS3, ICAM2, PTPN6, SERINC3, ATP5F1E, KPNA4, XRCC5, DNMT1, IDS, TMBIM1, YPEL5, ROCK1, DDX17, CREG1, GPI, ATP1A1, IFI30, BAZ1A, PSMA1, PTP4A2, DR1, HSP90AB1, SNRPD2, RRBP1, ARPC1B, SYF2, KDM5A, HM13, PREX1, BTG1, UBXN1, S100A10, CALR, VASP, CHD1, RAB11FIP1, INSIG1, CCDC50, SRSF7, NDUFB9, SYAP1, SLC38A1, CCDC88A, ITGA4, PPP1R2, ZFAND5, RACK1, AKNA, IK, MSN, UBA52, OSBPL11, RNF216, TOMM20, TRIP12, CSGALNACT2, WDR1, TECR, CLEC2B, MPZL1, SUSD6, OSTM1, ARID5B, TOMM7, TMEM123, ATRX, ANP32B, TPR, TUBA4A, GZMB, LAMP2, ERAP2, APP, OAZ1, LASP1, EIF3F, ATPSCKMT, IL10RA, RAB11A, MYLIP, ZC3H12A, TSC22D1, FERMT3, SNU13, TBC1D5, SP140L, RASA2, DDOST, ANXA11, ARGLU1, NCOR1, FGL2, CD2, CD14, RNF213, HSP90B1, SON, JAK2, FKBP2, SERTAD1, PPP1R12A, CGGBP1, ACTN4, EIF4H, NCKAP1L, ATP6V0E1, ITGA6, RPS18, GNAI2, KRAS, RANBP2, ZFP36, NR4A3, FYTTD1, RPS6, RAB7A, MZB1, TNIK, PUM2, DNAJB1, CKS2, IL13RA1, IFI16, HNRNPA2B1, RPL10A, PRDM1, HMGN1, PPM1G, NUCKS1, SPATS2, SCP2, RHOG, KLF6, IRF8, EPB41, SEC61B, ACTR2, ITCH, SMNDC1, S100A4, SLK, MNDA, CALHM6, GPNMB, HNRNPA1, SIK1, TXNIP, SQSTM1, ETS2, EMB, MYADM, RMDN3, RGS1, SNRPB2, ERH, CD83, REXO2, PRF1, MTPN, CXCL8, ITSN2, HIPK3, HSPH1, WAPL, ARPC2, FBXO34, BZW1

Column: mmc3.xlsx-cDC-Gene_ID
Caption: we analyzed 109,584 cells, resolving 13 general cell types (Figures 2A, 2B, and S2A–S2G; **Table S2**)  Table S2. Canonical cell type enrichment gene list: 13 cell type clusters, related to Figure 2
Genes (767): ECE1, BLOC1S6, IFI30, ITM2C, CASP1, ARHGEF1, CDC42SE2, SBDS, CSTA, SERPINA1, ICOS, H6PD, SRI, STK38, TUBB6, MXD1, LIMS1, BCL11A, PRDM1, LGALS1, MPP1, RUFY3, ABLIM1, YTHDC1, TMEM43, PLPP1, C1QA, LIMCH1, RBL2, RALA, TMPO, CPVL, UVRAG, GRK3, LTA4H, LRRC8C, JUN, PSIP1, SEC62, FURIN, COPB2, SDF4, HECA, CXCL16, NPC2, ARHGAP5, C1QB, FTL, SYTL2, FCER1G, GIMAP7, XPC, PTP4A2, RAB30, SCARB1, EGLN3, IL4I1, BCL2L14, SH3BGRL3, GOLGA4, VIM, RNF11, ZNF148, CALCRL, MAPK9, SUB1, CCND2, NR1D2, MRPL21, TMEM154, GLTP, SLA, FNIP2, SERPINB9, RAB8B, RAB35, IGSF6, DSTN, CA9, GIMAP4, GPR132, CFP, SATB1, ARPC1B, YIF1B, CD74, RPA3, LMNA, CAP1, SCARB2, GTF2F2, FXYD5, GCSAM, RIPOR2, RBMS1, ALCAM, ZFHX3, CLNK, CLIC2, IGF2R, CD14, DAD1, ATP1B1, CPNE3, APOBEC3C, TGFBR2, THOC7, BAZ1B, CSF2RB, ISG20, KLRB1, VPS37B, CCND1, CD200, GZMH, EIF3F, IL2RB, APOBEC3H, ITGA6, CADM1, SORL1, RNF213, RABGAP1L, BIN2, TSPO, XCR1, TNFRSF11A, S1PR1, CD53, ELK4, HCK, PHTF2, FBXO6, ITCH, ALDH2, CHD4, CD69, ARPC3, OPTN, GABARAPL2, BTN3A2, NAMPT, TAMALIN, CLEC2D, CCR7, CCR5, CD27, KMT2E, CD4, PPM1G, PRKCH, UBL7, LY6E, CEP350, DAPP1, DRAM2, TOMM7, NABP1, HMGN3, SORT1, EFHD2, TBC1D10C, LGALS3, ALOX5AP, C1QC, LYZ, CTSB, SLCO5A1, SLC25A6, DENND2D, CCDC167, CBFA2T3, PTPRC, ZMYND11, IGSF8, LCP2, NAGA, TSC22D3, CD33, TNFSF10, GNLY, SH3GLB1, TYROBP, IL10RB, TMBIM4, TMEM123, GNB4, NSD3, RAB9A, PPP2R5C, SH2D2A, PRKACB, PPT1, CFD, NAV1, TAGAP, TSPAN33, ZBTB38, TMSB4X, SPOCK2, PIGS, PRP4K, RAC1, LAP3, CARD16, SERPINB1, PDCD4, CHMP1B, PLD3, TRIO, CD247, FES, SEC11C, NXT2, VPS13C, CSRNP1, IL18BP, GPR155, RAB5A, SLFN5, NUPR1, ASAP2, CPD, OTUD1, TRMT10C, GAR1, TPT1, PSMB9, CST7, VOPP1, PRKCB, B3GNT2, IRF8, RPL22L1, PPP1CB, ICAM2, LIPA, ACTR3, ZBTB10, BIRC3, VMO1, CD3D, TUBA4A, NPM3, CXCL9, PECAM1, MARCKS, CCL5, SLC16A1, PRSS57, TMEM50B, CAMK2D, CDKN1A, TMSB10, GNG2, CST3, NCAPH, GABARAP, ARHGAP25, RMDN3, CALCOCO2, HMGB2, IQGAP2, SKAP1, INPP5F, TBC1D8, LMAN1, MCUB, PTPN1, RHOH, FNBP1, RAB7B, GALNT1, MAP3K14, CUX1, OLR1, AKAP9, NEURL3, ACTB, RASA2, LAMP2, LPXN, SLAMF8, CPA3, REL, TRAF3IP3, CD3G, TSC22D1, PLAC8, ISG15, CCDC82, LST1, JPT1, BCL2, CTSA, DSE, EMB, KMT2A, MARCKSL1, SMC5, CIB1, RAB10, SPATA13, CD83, ITM2B, FGD2, G0S2, IDO1, BATF3, TRAM1, IREB2, SERINC3, SMAD7, CD80, PRCP, APP, CAMK4, KDM5A, CYFIP2, SNRPD2, LCP1, TUT7, CD40, MGST3, USP47, CPM, TOB2, ST8SIA4, HSP90AA1, EIF5A, HAVCR2, SNX10, VAC14, SYNGR2, SELENOS, NME3, GPNMB, ACSS2, BCL11B, SQSTM1, TM6SF1, PXDC1, HEXB, SHTN1, TAP1, REXO2, ARHGDIB, LY75, ZYX, SENP7, TMEM50A, PARP8, VRK2, SNX22, RASGRP1, MS4A1, CCDC88A, CSNK1A1, CD3E, CD63, ARPC4, TMF1, BCLAF1, ID2, TOB1, TTYH2, MPZL1, TXNIP, SNU13, CD52, SCML4, NR3C1, ADA2, GNS, FCGR1A, ZEB2, NAAA, PIK3AP1, TNIK, RPS27L, KAT6A, DUSP2, PPP1R15A, POLR2E, ZFAND5, MFSD2A, FIS1, FABP5, CD28, AGTRAP, CLINT1, CXCR4, LTB, RAB27A, TPM3, RAB7A, EVI2B, DNASE2, SLC46A3, SEMA4D, MTHFD2, SETX, TOR3A, TLR4, SYTL3, DBNL, LY96, RAB37, TUBA1B, TMEM263, PPM1J, HOPX, SPAG9, RAMP1, RNF13, ARL2BP, BCL2A1, IFI27, IFI27L2, CHD1, DOK2, ATP6V1D, RACK1, ARID5B, STK17A, GZMB, VDAC2, GIMAP6, LBH, TLR3, DNASE1L3, CTSD, CD151, TIGIT, SNX9, MAPK6, BASP1, RNF144B, MPEG1, C1QBP, TTC3, RHOC, MDM2, WDFY4, STAG2, ITK, APOC1, IFITM1, F11R, CTTNBP2NL, PAK3, LAT, ETV6, ANXA1, SMC6, NLRP3, DOCK11, SLC9A9, ADAM10, ATP2B4, LPCAT2, IFI6, VAMP8, SULF2, THEMIS2, SINHCAF, FN1, RGS10, CREG1, MTSS1, NCKAP5, S100A10, PLXDC2, EIF1, LSR, CNN2, STOM, SKIL, FLNA, GNA15, CD86, EPB41L2, HERC1, VDAC3, DDT, SOS1, SREK1IP1, CLEC9A, DENND4A, SEMA4A, RPL27A, HCST, PPP1CC, CTSL, MOB1A, SNRNP200, GPR171, PRDX1, PEA15, GPR157, GIMAP8, UCP2, FRMD4B, B4GALT1, GPRIN3, SH3KBP1, PSMB8, EPC1, LAPTM4A, TRAF1, ICAM1, PPA1, LPIN1, CD8B, TUBA1A, RAB29, DUSP1, CFL1, LYST, GLUL, NCF1, ADAM8, MAPKAPK2, TXN, IDS, ASAP1, CEBPZ, SYNE1, ISCA1, HMGA1, RGS12, GMFG, FSCN1, GPX4, LNPEP, NEK7, DIAPH1, PRF1, RBM33, METRNL, CSRP1, ASAH1, CYRIB, SS18L2, SELPLG, SLU7, EFR3A, GSN, FTH1, SH2B3, CREM, ARHGAP31, GPR137B, ARHGEF3, SH2D1A, ACP5, CSF1R, EPSTI1, PCM1, EIF5, ATPSCKMT, CD6, PTPN2, DDX1, MICAL1, FGFR1OP2, ITM2A, TBC1D4, IL7R, RFTN1, RNF149, GZMK, RAB31, PLBD1, NDFIP1, ETS1, CNST, PLCD1, LBR, ANXA5, UPF2, FCMR, PTPRE, MYLIP, NET1, SHROOM3, RARRES1, PSME2, DENND1B, DHRS7, SEC61B, GPX1, RNASET2, CD36, ACTN1, CDH20, NR4A3, PARM1, PIM3, CHURC1, NUB1, LAMP1, LAMP3, ALDH1A1, ETS2, CALHM6, LRRK2, DPYSL2, ITGAX, SERPINF1, FCGR2B, PIP4K2A, MFNG, GLIPR1, CIITA, GADD45A, MS4A7, TRERF1, MAN1A2, DNAJB14, CD82, ADAM19, RB1CC1, GPR31, SLAMF7, CFLAR, ARL5B, NUCB1, FGL2, DBN1, IL2RG, TERF2IP, ST3GAL5, PAK1, BID, ITGAM, RTN3, ADAMTSL4, GDI2, BICD2, COTL1, GRINA, SEMA7A, AKNA, TCIRG1, MNDA, OXSR1, BUB3, PAG1, CTSC, DPP7, RESF1, MYL6, PPDPF, ATG3, TMOD3, PLAAT4, ZFP36, LUZP1, YIPF5, SHISA5, STK17B, TENT5C, S100A4, PUM2, P2RY6, CITED2, TRIM22, MIER1, SYF2, RORA, SNRK, NUCB2, SRGN, SP3, RPL21, RGCC, ATOX1, PIK3CB, KCNA3, PDE4D, USP12, SLC2A3, EEF1B2, NT5C3A, ACTG1, MRPS18C, EPB41L3, FKBP5, ANXA6, BTLA, APOL6, PHF3, PLEKHO1, RPL15, FBXL5, PCNA, NIBAN1, CD84, APOE, CUL1, TGFB1, CWC22, CD226, ARRDC3, RGS18, LAPTM5, TAGLN2, CISD3, FLT3, NCF2, OSM, ATP2B1, AHR, CHD2, NFKBIZ, IFNGR1, LRRK1, RPS16, GADD45B, IL6R, PABPC1, TACSTD2, SDC2, KLRD1, PHLDA1, CCDC6, PTK2, LSP1, TAOK3, ERLEC1, LARP7, IKZF1, GPR65, ZNF366, CD68, JCHAIN, ADAMDEC1, S100A6, PIK3R1, RAD21, RAB32, TNFRSF1B, PKIB, TNNI2, CNOT6L, PTP4A1, TLR10, SLC41A2, ARHGAP18, TRIB1, RAC2, SNX3, C5AR1, ZFP36L2, PYCARD, NKG7, XBP1, YBX3, MAFF, ETV3, KLF4, FYB1, LPAR5, DUSP4, DENND5A, WARS1

Column: mmc3.xlsx-Macrophages-Gene_ID
Caption: we analyzed 109,584 cells, resolving 13 general cell types (Figures 2A, 2B, and S2A–S2G; **Table S2**)  Table S2. Canonical cell type enrichment gene list: 13 cell type clusters, related to Figure 2
Genes (1348): SYNGR2, RAD21, TPM3, TMBIM6, CTSZ, PFDN5, TUBA1B, VAPA, ZFP36L1, TAGLN2, TIMP1, MSL2, ZBTB38, ADAMTSL4, RPL3, PSTPIP2, OSBPL1A, TMF1, CEMIP2, CD247, CAPG, LSP1, NCOA2, POLD4, LRRC8C, MYH9, ARHGAP25, TMEM150B, RPS6KA3, ARF6, VEGFA, RASSF4, FGD4, ARPC5L, NHERF1, ATP6AP2, FOXP1, CRIP1, RESF1, BSG, FYN, ACTR2, RBL2, GLMP, RPL11, GZMK, ADA2, AIF1, PEPD, CAB39, RPL30, FUCA1, IDO1, EGLN3, ADAM9, CD93, RPL10A, MTCH2, RAB10, ZC3HAV1, ITM2C, SUN2, NUCB1, GIMAP7, CPQ, MAN1A2, BCAS2, PITPNA, KLF3, FDX1, APP, GMFB, FGR, RNF216, GPNMB, CTBP2, MBNL1, VSIG4, TRAF1, TMBIM1, PIK3CB, RPS3, FCGR2B, HIF1A, BIRC2, SMNDC1, CDC42SE2, SERPINE1, POLR1H, CST3, RGS18, CAMP, BZW2, TAF7, ATP6V1D, RPL35A, FAS, BAIAP2, CD8A, ACTB, NQO2, RGL1, GNG2, RAB11FIP1, PDCD4, CFP, SCAMP1, RPL26, BLTP1, HNRNPDL, CLEC7A, CCNT1, HNRNPA0, FCER1G, MEGF9, MOSPD2, CMTM6, ATP6V1C1, RPS5, CD74, PLA2G15, PLD3, NR1H3, RPS25, LACTB, CALM1, RPS8, CCND2, ZC3H7A, CAMK4, LGMN, PLAU, U2AF1, CTSB, MYOF, IL2RG, THBS1, EEF1D, MRPS6, PRDX5, KDM2A, ANPEP, SENP7, ATXN7, ARID4B, USP34, CCDC88A, RPL37A, IL1RN, AHNAK2, GNS, SERPING1, CTSA, CSF2RB, HUWE1, ARHGEF6, SAMD9, HNRNPUL1, ARRB1, FBXO6, STK38, EMILIN2, IL4I1, NCF1, CLTA, RASA2, RNF19A, CD38, WIPI1, CD58, ICAM2, PCYOX1, ARHGEF3, SECTM1, CD3D, N4BP1, PSMA4, AKR1A1, TUBB6, ITGAM, PPARG, TM6SF1, DAB2, P2RY10, ANXA6, RILPL2, LIME1, SETX, DUSP16, ATF3, SRSF11, ANKRD22, DDX46, SLC8A1, RMDN3, PYHIN1, NPC2, RPL13A, FURIN, BEX3, DDIT4, PFDN2, ICOS, EFHD2, HMGB2, ACAA1, CFD, M6PR, AP2S1, ATP6V0A1, OLFML3, RPS7, MAFB, MARK2, PXDC1, ACP2, GZMB, SERPINB10, CD80, G3BP2, CCDC69, SUCNR1, PPA1, HES1, RBM17, SF1, HNRNPR, TOR3A, ARAP2, MYLIP, SGK3, CAT, SMAD7, PUM2, CSTA, FES, CCDC88C, HEXB, CIAO2A, IFI27, UHMK1, ABI1, SDHD, ATG3, ATPSCKMT, LY6E, SIGLEC11, SGMS2, ATRX, PAK1, AP1S2, CTBS, BATF, TMEM176B, RPS26, FRMD4A, IL1B, SERP1, SLC43A3, NPM1, SLC11A1, CREM, NCOR1, ITGB2, RPS20, ISY1, RPL19, RGS2, SCIMP, APOC1, SMCHD1, CD44, SNRPE, GIMAP6, NEK6, CCDC152, LYN, DYNC1I2, SHTN1, HAVCR2, SDCBP, BBX, BHLHE40, BACH1, CTSC, SLAMF9, CYRIA, FCGRT, TGFB1, PIK3CD, SYTL2, ITPK1, CORO1A, YBX1, GPR65, PRKCQ, CSF1R, PRRC2B, ATP5PF, MMP14, NCKAP1L, PIK3R1, CDKN1A, THBD, CPA3, GNG10, LTBR, ENO1, KLRD1, RPS23, ISCA1, TREM2, CCDC50, SYK, LPL, RNASE6, CXCL9, SPOCK2, CDKN1B, HMOX1, SELL, TAF15, ZMYND11, SIRPA, EEF1B2, YIF1B, ECM1, CALM2, TIGIT, HEBP1, CXCR4, SLC38A1, ENPP4, POMP, PROS1, IKZF3, FNBP4, RSF1, RAB5C, SLC18B1, ELF1, GNPDA1, DENND2D, DUSP10, MIER1, CD82, SLC29A3, PLEKHA2, LYZ, NACA2, RPL39, GAS7, ANKRD44, LITAF, RBM4, FUBP1, ATP1B1, RPA3, YPEL5, CBLB, S100A9, ZNF184, NCF4, WARS1, RPL27A, KLF4, ATP6V1G1, PLA2G7, TYMP, CD8B, RPL29, LBH, RASSF1, IL4R, PPP4R3A, ARPC3, CIRBP, DPP4, RPL18, GRN, PPP1R15A, IL1A, CD163, RAB35, TMPO, SAMHD1, MSR1, HNRNPC, MMP19, SRPK2, NDUFB7, RNPS1, SAT1, ETS2, RNF11, TUBA4A, RGS1, PABPC1, BIRC3, WAC, TCN2, ABHD5, TLK1, MRC1, TNIK, RARRES1, EIF3G, GLRX, NAPRT, MTHFD2, LIMD2, NEURL3, SLC15A3, PSMB10, LAMTOR2, ABHD12, SRSF6, RAB31, SCML4, ATP6V1F, CYRIB, ARHGAP9, ANP32E, MEF2A, ATP6V0C, SPATA13, TNRC6B, BRD2, SENP6, PTMA, CEACAM3, ORAI1, CD59, PLXDC2, CHCHD6, TRMT10C, DDX6, CDH1, TPP1, LTB, VCAN, TLR8, UBE2J1, GZMA, NUS1, TNFSF10, TSPAN4, TPT1, ARPC4, NR1D2, TRAF3IP3, BCAT1, SELENOS, NUDT16, TRANK1, ARGLU1, PSAP, PLEKHB2, PSME2, HSBP1L1, SMC3, CD300A, TNFAIP8, ARHGEF10L, ATP6V0D1, TNFAIP2, TUT4, C1QB, DRAM2, PDCD1LG2, AKR1B1, NHLRC3, SMC5, S100A2, EEIG1, EED, DPYSL2, CANX, PRKCH, ZC3H11A, CDK2AP2, CASP1, RNASET2, PLOD1, MGAT1, MBNL3, SLC37A2, UBA52, CNIH4, KMO, SRI, IL2RB, KCNMB1, MCEMP1, MITF, GPRIN3, NUP50, GSTP1, GNAI2, PYGL, HIVEP2, HERPUD1, LRP1, PDE4D, SNX2, ZNF638, CD52, NUB1, FNIP2, EVL, GPX4, SEMA4D, RBM47, DRAM1, GALNT1, RPL14, BHLHE41, JUND, SPTAN1, SERPINB1, S100A6, SERPINB9, RPS27A, CLEC4A, B3GNT2, EIF4EBP1, RAB13, NUDT14, ALDH2, RSRC2, APOC4, NCF2, ARID5B, CD81, CEBPB, SLC31A1, NDUFB2, KLHDC8B, NAMPT, RPL27, LILRA5, SNX20, EZR, SYNE1, TFRC, CHI3L1, STAT1, TNFAIP3, EMP3, PPT1, ATP2A3, PLTP, CNN2, PTPN4, IFNGR2, LHFPL2, SLC38A2, CD6, LAMTOR1, HMOX2, SCARB2, ARHGAP45, CLDND1, SLC11A2, SERPINA1, RAB20, CORO1C, NPL, BRI3, SMC4, HK3, MT-CO2, RDX, IFITM1, PAQR8, TSC22D1, AKNA, FCGR1A, TKT, PSMB5, MACF1, CD14, GPR84, ERV3-1, G6PD, CIMAP1B, GRK3, LNPEP, GM2A, ITGAL, CENPF, DAPK1, ANKRD12, FIP1L1, MARCO, HNRNPA1, SPART, TLR4, CSTB, NSD3, BST2, PLEK, CNTRL, N4BP2L2, RPLP1, RPL10, TALDO1, ITGAX, TMEM176A, RPS6, CARS1, ZFP36L2, DGKA, SPHK1, CREBRF, ITM2B, RBM7, TGFBR3, IFI44L, ARHGAP10, LAP3, RPS12, SUMF1, KAT6A, ATP2B4, RPL24, TMEM86A, DNASE2B, SLC1A3, TMEM154, CEBPZ, TMEM170B, COTL1, ARRDC3, NKG7, SDC2, OGFRL1, UBD, CNDP2, DNAJC9, NCEH1, RPL38, ASAH1, LSM14A, RPL41, AP2M1, FCN1, YWHAG, RHOA, LGALS3BP, RPS24, PRCP, ARPC5, IFI6, TFEC, CUL1, ZNF800, TNFSF13B, ELL2, PLBD1, FCAR, S100A11, CPD, SERF2, KDM5A, IFNAR2, SLC2A3, GABARAP, APOL2, ETHE1, IL7R, RPL4, ALDH1A1, VMO1, NR4A2, RBM33, PLA2G2D, BTN3A2, CLTC, DOCK4, KCNA3, RAB37, RPL23, BCL11B, ABCG1, MPEG1, FAU, FCHO2, OSM, CD300LF, NEK7, SSR1, AOAH, ERAP2, TNFRSF21, WNK1, RHOU, MFSD1, TGOLN2, ADAMDEC1, ARL8B, RSBN1, IDH1, HEXIM1, LBR, GPR171, HNRNPA3, SLCO2B1, S100A10, LONRF3, SCPEP1, BCL2L14, OSBPL11, U2SURP, ITGA4, HP1BP3, HCST, C1QA, UROD, ARHGDIB, PTPN22, RASGRP1, REEP5, TLE5, LTA4H, GADD45B, CDC14A, HVCN1, ITM2A, CWF19L2, SKAP2, COLEC12, AZU1, CMC1, PDLIM2, ATF7IP, KIF2A, SLC16A3, HACD4, ABLIM1, PYCARD, TLN1, TSC22D3, RNF13, C5AR1, APOBEC3A, QKI, NAAA, STK17A, FUS, TSPO, CYTIP, PKIB, CHD2, BEX1, NINJ1, AMDHD2, FPR3, CLIC1, NOP53, ANXA5, CD27, CFAP97, ZNF292, FABP5, CLEC6A, SGK1, IVNS1ABP, CLK1, DPP7, F13A1, SUZ12, FGFR1OP2, CREG1, CD36, KYNU, PSIP1, CARD16, RASGEF1B, SMARCE1, HOPX, RBM27, DMXL2, SAMSN1, RNF130, RPLP2, LAMP1, NFE2L2, TMEM243, MPP1, PSMB6, ID2, OLR1, SIRPB2, LMO2, CST7, ELK4, CD5, DHRS7, CLU, AGPAT3, CXCL11, SOS1, PRELID1, RTN3, SCD, AREG, RPL12, IFNGR1, CHIT1, DOP1B, RPS3A, LGALS3, RAPGEF6, RNASEK, GSN, MLLT6, JAK1, PRF1, AP1B1, RPS21, ADI1, ACSL1, DDX39A, THEMIS2, ZBTB1, SCIN, CASP3, IQGAP1, TACC1, PARP8, VAT1, ACTN4, ZC3H12A, PTPRC, DPYD, RB1, CTSL, RPL31, PRDX1, EEF1G, NRP2, FUOM, ZEB2, IL10RB, RBM26, POLR2D, CTLA4, CYLD, IPMK, IER5, YWHAE, TSPYL1, STK17B, SH3BGRL, EGR1, FMNL2, CCDC82, BCLAF1, ECHDC1, SRSF7, ATP6AP1, RAC1, CLEC2D, TBC1D4, CTCF, RIPOR2, TERF2IP, VPS29, SPINT2, NUDT4, ABCA1, TNFSF13, RPS14, IRF8, NUPR1, SH2D1A, GCNT1, CD83, PPP1R12A, SGSH, CTDSPL2, OAZ1, ALDH3A2, HEBP2, EMB, MRPS25, FN1, TBCC, WDFY3, IFI30, PCNA, G0S2, PKM, FBL, SASH3, SAMD9L, RRAGD, DSTN, RPL22, P2RY12, TCIRG1, GLUL, RNH1, APOL6, CD68, PTP4A1, ANXA4, FOLR2, SLC38A6, FPR1, TYROBP, CIITA, SNX10, LYST, RPL37, TMSB4X, CCL5, PHF3, KIAA0040, CDKN2AIP, BUB3, CCDC167, ETS1, RTN4, CAPZA2, USP1, ARHGEF1, DDT, SLC36A4, ACTR3, TESC, SNX24, GCH1, RPL35, CPVL, RBX1, RPS29, GSAP, REST, SLC2A5, SOD2, CD3E, CXCL16, PEA15, NEU1, SLC7A8, SH2D2A, RBM8A, ANXA7, RPL18A, GLTP, RGS10, RPL21, FGL2, NSD1, CD55, TNFRSF1A, BLVRA, PPIG, TMEM123, APOL4, IRAG2, C2, RPS4X, NR3C1, GIMAP8, AGTRAP, CD86, BAZ1B, TXNIP, OTUD1, NOP58, RPL6, RSL24D1, TCEAL9, TAGAP, SON, USP47, PRPF38B, SKAP1, GLIPR2, NFATC2, ZNF644, ARHGAP31, CNPY3, RPL28, FERMT3, CD9, RPS28, LAT, CALR, APOBEC3B, CTSS, RPL36AL, JCHAIN, HERC1, SPI1, STK26, SATB1, ITGAV, RBM5, FABP4, TMED3, GIMAP4, PPP2R5C, SNRK, MRPL51, HECA, CSNK1G3, CXCL8, RPL15, CD302, TTC39C, FAM107B, DNASE1L1, CTSD, DNAJC1, ATM, TMEM263, VEZF1, ZFHX3, RNF167, PRKCB, SRSF3, GNLY, AMD1, RBMX, RPL5, RPS27, FTL, RUNX3, S100A8, GRAP2, ATOX1, ALAS1, MT-CO3, MNDA, BTG1, BCL2, RPS13, INSIG1, S1PR1, CD300LD, MS4A1, PRSS57, RORA, EPB41L3, CYFIP2, HDAC1, LIPA, ATP5IF1, CD28, LILRB4, ARPC1B, SNRPN, MYCBP2, NFAM1, NOP56, STX11, MARCKS, SLC6A6, TUBB4B, P2RX4, PLAAT4, TOMM7, SCN1B, PLA2G4C, SNX3, CD69, RPS19, THUMPD1, ZFYVE16, GZMH, TC2N, VIM, RENBP, RNF149, PLAC8, STING1, GNB4, EPS8, TOP2B, MVP, CHD3, ALCAM, PTPN12, CNOT6L, UBE2E2, REXO2, CCND3, TIA1, MMP2, SLC31A2, NT5C, IER2, DBI, VASP, CD2, LST1, SNX1, SYTL3, HBEGF, RNF144B, SP100, CD63, ITK, SETD2, P2RY13, TGFBI, APOBEC3C, MX2, SLFN5, HCK, ADAP2, VPS13C, IER3, CNST, CXCL10, TIMP2, ALDH9A1, NASP, PPP1CC, BPTF, DNAJC19, STX12, SORL1, RPS17, RPL32, IL18, SLAMF1, GPX1, MX1, CARHSP1, MTDH, SMPDL3A, RAB32, IFI16, IGSF6, MGLL, ITGB7, TLR2, GTF3C1, CFL1, EEF2, TBL1XR1, TIPE2, GPR34, CREBBP, MGST2, PLAUR, TRPM2, EPB41L2, PHIP, WSB1, PAG1, DUSP1, RPS15A, CD37, CPM, RCSD1, SQOR, ST3GAL1, ST6GAL1, MS4A7, LY96, C1QC, GSTO1, IL18BP, EPC1, ERO1A, MGST3, HNRNPH3, LMNA, CCR1, UTRN, TGFBR1, ARHGAP18, SLTM, UBTF, YWHAH, COLGALT1, RALA, NDUFA2, KLRB1, LAMP2, CMKLR1, CD177, SRSF10, CLEC5A, TXN, SULF2, PRKX, TLR1, SYNE2, CEBPA, KMT2E, FTH1, SLC43A2, SLC2A6, RGS16, ADAM28, BLVRB, PGD, FCMR, SLA, ACTN1, RHOF, CCSER2, ARL11, IKZF1, ADK, EIF4A2, TBC1D10C, GDI2, FCGR2A, SEMA4A, CLEC12A, LPIN1, CTNNA1, BLOC1S6, TES, DNASE2, TMEM144, RABGAP1L, CYFIP1, SLC8B1, HIVEP1, TNS3, CALHM6, SS18L2, DDX50, ATP13A3, TMSB10, RPL7, RAB7A, RPS16, VPS35, C3AR1, SASH1, CTSH, RPS11, SNRPD1, LAMTOR4, RNASEH2B, SQSTM1, CNTLN, MERTK, FLVCR2, NLRP3, CAP1, ARPC2, NFIL3, ADSS2, PECAM1, LRRC25, GRINA, ITGA1, CCR5, BCL2A1, RNF135, RSRC1, PHACTR1, RPL13, SLAMF7, NUCB2, APOE, RAC2, PRDX3, ATP6V0E1, KCTD12, NDUFC2, STK4, SVBP, TOB1, RPS10, APOBEC3H, EREG, TPPP3, RPS18, SGPL1, SP3, SLAMF8, SH3GLB1, DUSP5, ATP6V1B2, TGM2, HMGN1, ATP1B3, TASOR, KMT2A, MAN2B1, RHOQ, SIGLEC1, RETN, PLEKHO1, DNAJB1, STOM, BLOC1S1, HK2, EML4, SOAT1, HEXA, FBXO34, ANXA2, IL13RA1, WIPF1, CCL18, ERP29, RAB27A, SLC7A7, JAK2, MT-CYB, TENT5C, RPL9, ZNF148, TPD52L2, RIPK2, PIP4K2A, PCM1, PSENEN, SH3KBP1, CD4, CCR6, AXL, MOB1A, ACO1, CLIC2, NECAP2, METRNL, ADD3, DDX18, YTHDC1, HSBP1, GRB2, STAC3, ACIN1, ATP6V0B, RPSA, PTAFR, APOC2, GPCPD1, RP2, CD3G, UBE2L6, NABP1, FAM20C, PBXIP1
